Paper: PMC6270941
Source: Rummagene, which extracts columns of genes from supplementary tables. Genes are given as human symbols even where the study used another organism, and not in the table's order.

Column: molecules-19-06877.nxml--No
Caption: the estimated parameters of the toxicity of single ILs on luciferase are summarized in **Table 1**  Concentration–response models of individual ionic liquids and their mixtures on the inhibitory effects of luciferase luminescence and some statisticsIL1IL2IL3IL4IL5IL6IL7IL8IL9IL10IL11M1M2M3
Genes (11): CXCL8, IL10, IL11, IL1A, IL2, IL3, IL4, IL5, IL6, IL7, IL9
